Paper: PMC10633914
Gene lists read by software from the paper's tables and supplementary files (Rummagene). Names were converted to human gene symbols, whatever the organism studied; row order is not kept.

Column: 40246_2023_546_MOESM1_ESM.docx-0-Gene; 40246_2023_546_MOESM1_ESM.docx-0-HGNC_ID
Caption: custom design of the panel was performed using NimbleDesign software based on Genome Build hg**1**  Additional file 1: Table S1: Candidate genes selected for pharmacogenetic analysis, the subpathway to which they belong, and the number of bases covered by the design for each gene. Table S2: Rare (MAF<1%) and very rare (MAF≤0.1%) variants identified in the DPYS gene (transcript ENST00000351513.7) in the (A) “toxicity” and (B) “no-toxicity” groups. Table S3: Rare (MAF<1%) and very rare (MAF≤0.1%) variants identified in the PPARD gene (transcript ENST00000360694.8) in the (A) “toxicity” and (B) “no-toxicity” groups. Table S4: In silico predicted functional effect of DPYS-rs2298840, DPYS-rs143004875 and PPARD-rs2016520 polymorphisms
Genes (49): CES2 PPARA UMPS PPARD HNF1B SLC29A1 ABCC11 TK1 ABCC3 TYMP RXRA UPP2 CDA NR1H3 ABCC4 NR1H2 DPYS KDM6B RXRG CYP2A6 VDR SLC22A7 ABCB4 HNF1A DUT RRM2 UPRT ENOSF1 NR1I2 PPARG RXRB RRM1 UNG PPAT ABCC5 DLG5 UCK2 CES1 HNF4A UPP1 EZH2 NR1H4 MTHFR UPB1 ABCG2 NR1I3 DPYD KDM6A UCK1
